Paper: PMC10150516 (part 5 of 10)
Source: Rummagene, which extracts columns of genes from supplementary tables. Genes are given as human symbols even where the study used another organism, and not in the table's order.

Column: 13073_2023_1179_MOESM3_ESM.xlsx-immune_nuc-Gene
Genes (2259): A1CF, A4GALT, AACS, AAGAB, AASS, ABCA1, ABCA5, ABCA8, ABCC1, ABCC8, ABCC9, ABCE1, ABCG1, ABHD12, ABI1, ABI2, ABL1, ABL2, ABLIM1, ABLIM2, ABR, ABTB3, ACACB, ACCS, ACLY, ACO1, ACSL1, ACSL3, ACSL4, ACSS3, ACTR3, ACTR3C, ACVR1C, ADAM19, ADAM28, ADAM9, ADAMTS1, ADAMTS17, ADARB1, ADCYAP1, ADGRB3, ADGRG5, ADGRG6, ADGRV1, ADIPOR2, ADK, ADPGK, ADPRS, AEBP2, AFF4, AGBL4, AGO3, AGO4, AGPAT3, AGTPBP1, AHCYL1, AHDC1, AHI1, AHR, AHRR, AIG1, AK4, AKAP11, AKAP12, AKAP13, AKAP6, AKIRIN2, AKT1, ALAS1, ALPK3, AMBRA1, AMOTL1, ANAPC16, ANGPTL4, ANK2, ANK3, ANKH, ANKHD1, ANKIB1, ANKRD11, ANKRD12, ANKRD17, ANKRD28, ANKRD36, ANKRD36B, ANKRD44, ANKRD6, ANKRD7, ANKS1B, ANKUB1, ANO10, ANO3, ANO5, ANO6, ANP32B, ANTXR1, ANTXR2, ANXA1, ANXA2, ANXA5, ANXA6, AOPEP, AP1S2, AP2A1, AP2A2, AP4M1, AP5Z1, APBA1, APBB2, APC, API5, APIP, APOOL, APP, APPL1, APRT, ARAP1, ARB2A, ARF4, ARFGEF1, ARFGEF3, ARG2, ARHGAP12, ARHGAP17, ARHGAP18, ARHGAP20, ARHGAP24, ARHGAP25, ARHGAP26, ARHGAP35, ARHGAP44, ARHGAP5, ARHGAP6, ARHGEF12, ARHGEF18, ARHGEF28, ARHGEF3, ARHGEF9, ARID1A, ARID5B, ARL14EP, ARL15, ARL8B, ARMC9, ARMCX4, ARPC2, ARPIN, ARRB2, ASAH1, ASAP2, ASCC1, ASH1L, ASMTL, ASTN2, ATE1, ATF3, ATF6, ATF7IP, ATF7IP2, ATG10, ATG3, ATG5, ATP11B, ATP11C, ATP13A3, ATP2A2, ATP2A3, ATP5MG, ATP6V0A1, ATP6V1C1, ATP6V1E1, ATP9A, ATR, ATRAID, ATRNL1, ATXN1, ATXN10, AUTS2, AVL9, AXL, B2M, B4GALT1, B4GALT5, BAALC, BABAM2, BACE1, BACE2, BACH1, BACH2, BAG6, BAIAP3, BANP, BAZ1B, BAZ2A, BAZ2B, BBX, BCAT1, BCL2, BCL2L14, BCL6, BCLAF3, BDP1, BICD2, BICRAL, BIN3, BMERB1, BMP2K, BMPR1A, BMPR1B, BMPR2, BNC2, BNIP3L, BOD1, BRCA2, BRD4, BRD7, BRI3, BRK1, BRWD3, BSDC1, BSN, BTBD1, BTBD19, BTBD7, BTC, BTG2, BTN2A1, C10orf143, C11orf58, C11orf96, C14orf132, C17orf67, C1orf198, C1orf21, C21orf58, C3orf70, C5orf22, C5orf24, CABLES1, CACHD1, CACNA1A, CACNA1B, CACNA1C, CACNA1D, CACNA2D1, CACNA2D2, CACNB2, CACUL1, CADM1, CADM2, CADPS, CALCOCO2, CALD1, CALR, CALU, CAMK1D, CAMK2B, CAMKK1, CAMKMT, CAMSAP2, CANX, CAP1, CAPN7, CAPS, CAPZB, CARMIL1, CASK, CASP7, CASP8, CASR, CBFA2T2, CBLB, CBR4, CBX6, CCDC12, CCDC14, CCDC146, CCDC18, CCDC186, CCDC191, CCDC50, CCDC57, CCDC66, CCDC9, CCDC91, CCNL2, CCNT1, CCNY, CCSER1, CCSER2, CCT6A, CD247, CD276, CD2AP, CD44, CD58, CD74, CD99, CDC14A, CDC14B, CDC25B, CDC26, CDC27, CDC42BPA, CDC42EP3, CDC42SE2, CDH1, CDH10, CDH18, CDH19, CDH22, CDH6, CDK11A, CDK13, CDK17, CDK5RAP2, CDK6, CDK8, CDKAL1, CDKL3, CDKL5, CDON, CDR2, CDYL, CEBPB, CELF1, CELF2, CELF4, CEP120, CEP126, CEP170, CEP192, CEP295, CEP350, CERS6, CERT1, CFAP299, CFAP44, CGGBP1, CHCHD3, CHD6, CHKA, CHKB, CHL1, CHMP3, CHN1, CHRM3, CHST11, CHST15, CHST9, CIAPIN1, CIROZ, CISD1, CIT, CKAP5, CLASRP, CLCN3, CLCN7, CLEC2B, CLIC4, CLINT1, CLIP1, CLIP3, CLK1, CLN3, CLN8, CLOCK, CLPP, CLTA, CLTC, CLU, CMC1, CMIP, CMPK1, CMSS1, CMTR1, CNKSR3, CNOT2, CNOT4, CNTN2, CNTN4, CNTN5, COA1, COG2, COL1A1, COL21A1, COL8A1, COP1, COPB1, COPB2, COPG2, COQ2, CORO1C, CORO7, COTL1, CPE, CPEB4, CPED1, CPNE4, CPNE9, CRACD, CRADD, CREB1, CREB5, CREBZF, CRLF3, CROT, CRTC3, CRY1, CSDE1, CSF2RA, CSGALNACT1, CSGALNACT2, CSNK1G3, CSRNP3, CSTPP1, CTDSPL, CTNNA1, CTNNA2, CTNNAL1, CTNNB1, CTNNBL1, CTNND1, CTNND2, CTSB, CTSC, CTSD, CUL3, CWC27, CYB5R4, CYP20A1, CYP27A1, CYREN, CYRIA, CYRIB, CYSTM1, CYTH1, D2HGDH, DAB1, DACH1, DACH2, DAG1, DAGLB, DBNL, DCBLD2, DCDC2, DCP2, DCTN1, DCUN1D2, DCUN1D4, DDIT3, DDR2, DDX1, DDX17, DDX19A, DDX21, DDX6, DDX60, DDX60L, DECR2, DEK, DENND1A, DENND2A, DENND4A, DEXI, DGCR2, DGKI, DHRS2, DHX29, DHX35, DHX36, DHX57, DIDO1, DIP2B, DIP2C, DISC1, DLC1, DLG1, DLG2, DLGAP1, DLGAP4, DMTF1, DMXL1, DNAH14, DNAI4, DNAJB14, DNAJB6, DNAJC1, DNAJC25, DNAJC3, DNAJC5, DNM1, DNM1L, DNM3, DNMT1, DOCK1, DOCK10, DOCK11, DOCK2, DOCK3, DOCK4, DOCK5, DOCK7, DOCK8, DOCK9, DPH6, DPP6, DPYD, DPYSL2, DR1, DRAP1, DRC8, DSCAM, DSCAML1, DSP, DST, DSTYK, DTNBP1, DUS2, DUSP10, DUSP16, DUSP3, DYNC1H1, DYNC1I1, DYNC1I2, DYNC2H1, DYNLL1, ECPAS, EDA, EDARADD, EEF1G, EFCAB14, EFNA5, EFR3A, EGR1, EGR3, EHBP1, EHBP1L1, EHMT1, EIF2AK1, EIF2AK3, EIF3J, EIF5, EIF5B, EIPR1, ELAPOR1, ELAVL4, ELF1, ELF3, ELMO1, ELP4, EMC3, EML4, EML5, EML6, EMP1, ENGASE, ENOSF1, ENPP2, EPB41L1, EPB41L2, EPB41L3, EPG5, EPHX2, EPN2, EPS15, EPS15L1, EPS8, EPS8L2, ERBIN, ERC1, ERCC5, ERCC6L2, ERH, ERICH1, ERO1B, ERP29, ERRFI1, ERVK3-1, ESR1, ESRRG, ETS1, ETS2, ETV6, EXOC2, EXOC4, EXOC6, EXOC7, EXOC8, EXOSC6, EYS, EZH1, FAAH2, FADS1, FAF1, FAM107B, FAM110B, FAM111A, FAM120B, FAM135B, FAM13A, FAM13B, FAM193A, FAM193B, FAM20C, FAM219A, FAM222A, FAM24B, FAM3C, FAM53A, FAM53C, FAN1, FANCC, FAP, FARS2, FAT1, FBRSL1, FBXL17, FBXL2, FBXL20, FBXO11, FBXO32, FBXO7, FBXW7, FBXW8, FCHO2, FEM1C, FER, FER1L6, FEZ1, FGF12, FGF14, FHIP1A, FHIP2B, FHIT, FIGN, FILIP1L, FKBP15, FKBP5, FLNA, FMN1, FMN2, FMNL2, FN1, FN3K, FNBP1L, FNDC3A, FNDC3B, FNIP1, FNIP2, FOS, FOXN3, FOXO1, FOXO3, FOXP1, FOXP2, FRMD3, FRMD4A, FRMD4B, FRMD5, FRMD6, FSTL4, FTH1, FTL, FXYD2, FYB1, G2E3, G3BP1, G6PC2, GAB2, GABRB3, GAD2, GADD45B, GAK, GALM, GALNS, GALNT13, GALNT17, GALNT2, GANC, GAP43, GAPDH, GAS2, GAS2L3, GAS7, GATAD2A, GBE1, GBF1, GCG, GCH1, GCK, GCNT1, GDA, GFOD2, GFPT1, GGA1, GIGYF2, GIPR, GK, GKAP1, GLRA1, GLRX3, GLUL, GNA14, GNA15, GNAI3, GNAO1, GNAS, GNG4, GOLGA3, GOLGA8A, GOLGB1, GOLM1, GOSR1, GOSR2, GPAT3, GPATCH2, GPATCH8, GPBP1L1, GPC5, GPC6, GPCPD1, GPD2, GPHN, GPI, GPM6A, GPM6B, GPR158, GPR176, GPR183, GPRASP1, GPRIN3, GRAMD2B, GRB2, GRIA3, GRIA4, GRIK2, GRIPAP1, GRK3, GRM4, GRTP1, GSE1, GSK3B, GSTK1, GTF2F2, GTF2H3, GTPBP2, GUCY2C, GULP1, H1-0, HACD3, HADH, HADHA, HAP1, HAUS8, HAVCR2, HCLS1, HDAC8, HDAC9, HDGFL2, HDIP1, HDLBP, HEATR6, HECTD1, HECTD2, HECW2, HERC1, HERC2, HERPUD1, HIBADH, HIBCH, HINFP, HIP1, HIP1R, HK2, HLA-A, HLA-C, HLA-DPB1, HMCN1, HMGA2, HMGCLL1, HMGCR, HMGN1, HMGN2, HNRNPA0, HNRNPA3, HNRNPD, HNRNPDL, HNRNPH1, HNRNPLL, HNRNPU, HNRNPUL2, HOOK1, HOOK2, HPCAL1, HPS1, HPS3, HS6ST3, HSD17B4, HSDL2, HSF4, HSP90AA1, HSP90AB1, HSP90B1, HSPA2, HSPA8, HSPA9, HSPD1, HTT, HUWE1, HYCC1, IAPP, IARS1, ICA1L, ICE1, ICOSLG, IDH3B, IDS, IER3, IFI16, IFI30, IFITM10, IFNGR1, IFRD1, IFT122, IFT172, IFT25, IFT38, IGF1R, IGF2BP2, IGFBP5, IL10RB, IL17RA, IL1RAPL1, IL1RAPL2, IL3RA, IL4R, IL6R, IL6ST, ILF3, IMPDH2, INPP4A, INPP5D, INPP5F, INPPL1, INS, INSIG1, INTS13, INTS4, INTS6, INTS9, IP6K1, IQCJ-SCHIP1, IQGAP1, IQGAP2, IQSEC3, IRF1, IRF3, IRS2, ISL1, ITFG1, ITGA4, ITGA6, ITGAV, ITGB1, ITGB1BP1, ITGB3, ITGB3BP, ITGB8, ITGBL1, ITPK1, ITPR1, ITPR2, ITPR3, ITSN1, JAKMIP2, JAKMIP3, JAML, JARID2, JAZF1, JKAMP, JMJD1C, JMJD6, JMY, JUND, KAT2B, KAT8, KATNBL1, KAZN, KCNB2, KCNG3, KCNH1, KCNH7, KCNJ3, KCNJ6, KCNK13, KCNK16, KCNK3, KCNMA1, KCNMB2, KCTD8, KDM2A, KDM3B, KDM4B, KHDRBS1, KHDRBS3, KIAA0319, KIAA0930, KIAA1217, KIAA1549L, KIAA1958, KIDINS220, KIF13B, KIF1A, KIF1B, KIF21A, KIF26B, KIF5C, KIFAP3, KIRREL1, KLF13, KLHDC10, KLHL13, KLHL24, KLHL27, KLHL42, KLHL7, KMT2D, KMT2E, KPNA1, KRR1, KRT10, KSR2, L3MBTL1, LACTB, LACTB2, LAMA2, LAMA4, LAMA5, LARGE1, LARP1, LARP1B, LARP4B, LARS1, LARS2, LATS1, LATS2, LBR, LCLAT1, LCOR, LCORL, LCP2, LDHA, LDLR, LDLRAD3, LDLRAD4, LEMD3, LENG8, LHFPL2, LIMA1, LIMCH1, LIMD1, LIMS1, LIN52, LINC02798, LINGO2, LITAF, LLGL2, LMBRD1, LMCD1, LMNTD1, LMTK1, LNPEP, LONP2, LOXL4, LPAR1, LPGAT1, LPIN2, LPP, LRAT, LRCH1, LRCH3, LRMDA, LRP1, LRP11, LRRC23, LRRC8B, LRRC8C, LRRFIP1, LRRFIP2, LRRK2, LRRTM3, LRRTM4, LSAMP, LTBP1, LTBR, LUC7L, LUC7L3, LURAP1L, LYN, LYPLAL1, LYSMD3, LYST, LYZ, LZIC, MACF1, MACROD2, MACROH2A1, MAD1L1, MAFA, MAFG, MAGI1, MAGI2, MAGT1, MALT1, MAML3, MAN1A1, MAN1A2, MAN1C1, MANBA, MAP1B, MAP2, MAP3K10, MAP3K14, MAP3K15, MAP3K20, MAP3K4, MAP3K5, MAP3K7, MAP3K8, MAP3K9, MAP4, MAP7, MAPK1, MAPK10, MAPK8IP3, MAPKAP1, MAPKAPK2, MARCKS, MARF1, MARK1, MAST2, MAST4, MATCAP1, MB21D2, MBD2, MBD4, MBD5, MBNL1, MBNL2, MBOAT2, MBP, MBTD1, MCF2L, MCF2L2, MCL1, MCOLN3, MCPH1, MCTP1, MCTP2, MCU, MDM2, MDN1, ME1, ME2, MECP2, MED1, MED10, MED13L, MED15, MED24, MEF2C, MEGF9, MEIS1, MEIS2, MERTK, MESD, METAP2, METTL15, METTL16, METTL9, MFHAS1, MFSD1, MGA, MGAT1, MGAT5, MGMT, MGST1, MIA2, MIB1, MICAL3, MICU1, MID1, MIIP, MIPEP, MIPOL1, MIS18BP1, MITF, MKLN1, MKRN1, MLH3, MLLT6, MLXIP, MLXIPL, MLYCD, MMP24OS, MORF4L2, MORN3, MOSMO, MPDZ, MPHOSPH8, MPPED2, MRTFA, MSH3, MSI2, MSN, MSR1, MT-CO1, MT-CO3, MT-CYB, MT-ND1, MT-ND4, MTA3, MTBP, MTCL3, MTIF2, MTMR14, MTMR2, MTMR7, MTPAP, MTPN, MTREX, MTRR, MTSS1, MTSS2, MTUS1, MTUS2, MXI1, MYEF2, MYH10, MYO10, MYO1B, MYO1D, MYO1F, MYO3A, MYO5A, MYO6, MYO9A, MYO9B, MYOF, MYSM1, MYT1L, N4BP2, N4BP2L1, N4BP2L2, NAA15, NAA16, NAA35, NAA50, NAIP, NALCN, NALF1, NAMPT, NAP1L1, NARS1, NARS2, NAV1, NAV2, NAV3, NBDY, NBEA, NBPF19, NCAM1, NCAM2, NCAPD2, NCAPD3, NCBP1, NCF2, NCK1, NCKAP5, NCOA3, NDC1, NDE1, NDEL1, NDFIP1, NDRG1, NDST1, NDUFA10, NDUFB10, NEBL, NEDD4, NEDD4L, NEK1, NEK11, NEK6, NEK7, NELFCD, NEMF, NEO1, NEURL1, NEXMIF, NFASC, NFE2L2, NFIA, NFIB, NFIL3, NFX1, NGLY1, NIBAN1, NIBAN2, NID1, NKAIN2, NKAIN3, NKTR, NKX2-2, NLGN1, NLK, NLRC5, NMI, NMNAT2, NOL3, NOL4, NPAS2, NPAS3, NPAT, NPC1, NPC2, NPIPB5, NPL, NPRL3, NPTX2, NPY, NQO2, NR3C1, NR3C2, NR4A1, NR4A2, NRBF2, NRBP1, NRCAM, NREP, NRF1, NRG1, NRIP1, NRP1, NRXN3, NSMCE2, NSMCE3, NSUN6, NTAN1, NUFIP2, NUP153, NUP54, NUP88, NUP98, NXN, OAT, OFD1, OGA, OGFRL1, OGT, OPRD1, OS9, OSBP2, OSBPL10, OSBPL8, OSBPL9, OSMR, OTULINL, P2RX4, P2RX7, P3H2, PABPC1, PABPC4, PACC1, PACSIN2, PAG1, PAK2, PAK3, PALLD, PALM2AKAP2, PAM, PAN2, PANK2, PARM1, PATJ, PAX6, PBX1, PCBP2, PCCA, PCDH7, PCDH9, PCID2, PCLO, PCM1, PCNX4, PCSK1, PCSK2, PCSK5, PCYT1A, PDCD4, PDCD6, PDE10A, PDE1C, PDE3A, PDE3B, PDE4B, PDE4D, PDE7B, PDE8B, PDIA3, PDK4, PDLIM5, PDS5A, PDSS2, PDZD2, PDZRN3, PEA15, PEAK1, PEDS1, PEPD, PER1, PEX3, PFKFB2, PFKFB3, PFKFB4, PFKL, PGCKA1, PGS1, PHACTR2, PHAF1, PHF20, PHF20L1, PHKB, PHLDA1, PHLDB2, PHYH, PIAS1, PIBF1, PICALM, PID1, PIEZO1, PIGT, PIK3C2A, PIK3CB, PIK3R1, PIK3R3, PIK3R5, PIP4K2A, PIP5K1C, PITPNC1, PITPNM2, PKD2, PKN1, PKN2, PKNOX2, PLA2G4A, PLAUR, PLCB4, PLCE1, PLCG2, PLCL2, PLCXD3, PLEKHA1, PLEKHA5, PLEKHA6, PLEKHA8, PLEKHG1, PLEKHM1, PLEKHM2, PLEKHM3, PLEKHO1, PLIN2, PLPP1, PLPPR1, PLVAP, PLXDC2, PLXNA2, PLXNA3, PLXNC1, PMEPA1, PMP22, PNISR, PNPLA2, POLR2F, PPARD, PPFIA1, PPFIBP1, PPIP5K1, PPL, PPM1E, PPM1H, PPM1L, PPP1CB, PPP1R13B, PPP1R15A, PPP1R16B, PPP1R1A, PPP1R9A, PPP2CA, PPP2R2A, PPP2R2B, PPP2R3A, PPP2R5A, PPP2R5C, PPP3CA, PPP3CB, PPP4R2, PPP4R3A, PPP6C, PPP6R2, PPT1, PPY, PRCP, PRDM16, PREPL, PRH1, PRIM2, PRKACB, PRKAG1, PRKAR2A, PRKCA, PRKCE, PRKD1, PRKG1, PRKN, PRKRIP1, PROX1, PRPF38A, PRPF38B, PRPF39, PRRC2C, PRTFDC1, PRUNE2, PSAP, PSMA2, PSMA5, PSMC6, PSPC1, PTAR1, PTBP3, PTH2R, PTK2, PTMA, PTPDC1, PTPN1, PTPN12, PTPN13, PTPN3, PTPN4, PTPRD, PTPRE, PTPRF, PTPRG, PTPRM, PTPRN, PTPRN2, PTPRT, PTPRZ1, PUM1, PUM2, PUM3, PVR, PXDC1, PYROXD2, QKI, QRICH1, QSOX1, QTMAN, RAB11FIP1, RAB1A, RAB20, RAB28, RAB29, RAB2A, RAB31, RAB3B, RAB3C, RAB3GAP1, RAB3GAP2, RAB3IP, RAB42, RAB5A, RAB5B, RAB7A, RAB8B, RABGAP1L, RABGEF1, RABL6, RACK1, RAD51B, RAD54L2, RAF1, RALA, RALGAPA1, RALGAPA2, RALGPS1, RALYL, RANBP2, RAP1B, RAP1GAP2, RAP1GDS1, RAPGEF1, RAPGEF2, RAPH1, RASA1, RASA2, RASA3, RASA4, RASAL2, RASD1, RASGEF1B, RASGRF1, RASGRF2, RASSF8, RB1, RB1CC1, RBBP7, RBFOX3, RBKS, RBL2, RBM22, RBM23, RBM26, RBM47, RBM5, RBM6, RBMS1, RBMS3, RBP4, RBPMS, RBX1, RCAN1, RCAN2, RCAN3, RCBTB1, RCC1, RCN2, RCOR3, RDH11, REDIC1, REL, RELB, RELL2, REPS1, RERE, RETREG1, REV3L, REXO4, RFC3, RFFL, RFX3, RFX6, RFX7, RFX8, RGL3, RGS12, RGS2, RGS7, RHBDD1, RHEB, RHOA, RHOBTB3, RHOH, RHOQ, RIC3, RIC8A, RIC8B, RICTOR, RIMBP2, RIMKLB, RIMOC1, RIMS2, RIN2, RIN3, RING1, RIPK2, RND3, RNF111, RNF13, RNF149, RNF213, RNF216, RNF217, RNF24, RNF4, RNPEP, ROBO1, ROBO2, ROCK2, RORA, RPH3AL, RPL10A, RPL11, RPL13, RPL19, RPL21, RPL22, RPL23, RPL28, RPL29, RPL34, RPL36, RPL37A, RPL38, RPL41, RPL5, RPL6, RPL8, RPLP1, RPLP2, RPN2, RPP21, RPS12, RPS15, RPS15A, RPS16, RPS18, RPS2, RPS20, RPS23, RPS24, RPS4X, RPS6, RPS6KB1, RPS6KL1, RPS8, RPS9, RRAGD, RRN3, RSL1D1, RSRC1, RSU1, RTF2, RTN1, RTN3, RTN4, RTN4RL1, RUBCN, RUFY1, RUFY3, RUNX1, RUNX2, RUSC2, RYBP, RYR2, S100A6, SAMD11, SAMD12, SAMD3, SAMD4A, SAMD8, SAMHD1, SAMM50, SAMSN1, SAMTOR, SAP30BP, SARAF, SARNP, SASH1, SAT1, SAV1, SBNO1, SCAF11, SCAF4, SCAF8, SCAMP5, SCAND1, SCD5, SCFD1, SCG3, SCGN, SCYL3, SDC2, SDCCAG8, SDK1, SDS, SEC14L1, SEC16A, SEC22A, SEC22B, SEL1L, SELENOF, SELENON, SELENOS, SEM1, SEMA3C, SEMA4D, SEMA5A, SEMA6A, SEMA6D, SENP1, SENP3, SEPTIN2, SERINC1, SERINC5, SERPINF2, SESN2, SESN3, SET, SETBP1, SETD3, SETD5, SETX, SEZ6L, SEZ6L2, SF1, SF3B2, SFPQ, SFSWAP, SGCD, SGK1, SGMS1, SGSM1, SGTA, SH3BGRL, SH3BP2, SH3D19, SH3GL2, SH3GLB1, SH3PXD2B, SH3RF1, SH3RF3, SHC4, SHROOM4, SHTN1, SIK3, SIM1, SIPA1L2, SIPA1L3, SIRT1, SKI, SKIC3, SLC11A1, SLC13A3, SLC16A12, SLC16A9, SLC22A15, SLC22A23, SLC23A2, SLC24A1, SLC24A3, SLC25A12, SLC25A13, SLC25A19, SLC27A1, SLC27A4, SLC29A4, SLC2A13, SLC2A9, SLC30A8, SLC35E3, SLC35F1, SLC35F3, SLC35F4, SLC36A4, SLC38A1, SLC38A2, SLC38A4, SLC38A9, SLC39A11, SLC43A3, SLC44A1, SLC4A10, SLC60A2, SLC75A1, SLC7A1, SLC7A11, SLC7A2, SLC7A8, SLC8B1, SLCO2B1, SLIT2, SLMAP, SLTM, SMAD2, SMARCA1, SMARCA2, SMARCA4, SMARCA5, SMARCAD1, SMARCB1, SMC3, SMC5, SMG6, SMIM14, SMOC1, SMOX, SMYD3, SNAP25, SNAP91, SNAPC1, SND1, SNED1, SNRNP27, SNRNP70, SNRPA1, SNTB1, SNTG1, SNTG2, SNX13, SNX2, SNX29, SNX3, SOBP, SORBS1, SORCS1, SORL1, SOS2, SOX5, SOX6, SP100, SPAG16, SPATA22, SPATS2, SPC25, SPCS3, SPECC1L, SPG11, SPG21, SPHK1, SPICE1, SPIDR, SPIRE1, SPMIP2, SPNS1, SPOPL, SPPL2B, SPPL3, SPRED1, SPSB1, SPTBN1, SPTBN4, SPTLC1, SQOR, SQSTM1, SRC, SREBF1, SREK1, SRGAP1, SRGN, SRRM3, SRSF11, SRSF7, SS18, SSBP2, SSBP3, SSH1, SSR3, SSRP1, SST, ST13, ST14, ST18, ST3GAL2, ST3GAL3, ST3GAL5, ST6GALNAC2, ST6GALNAC5, ST8SIA4, STAG1, STAG2, STARD13, STARD9, STIM2, STK17A, STK17B, STK33, STK38, STK4, STMN2, STMP1, STOX2, STPG2, STRN3, STX12, STX16, STX18, STX1A, STX6, STX7, STXBP1, STXBP2, STXBP3, STXBP5L, STYX, SUCO, SUGCT, SUMF1, SUN1, SUPT3H, SURF4, SURF6, SUSD6, SUZ12, SVIL, SVOP, SYAP1, SYBU, SYK, SYMPK, SYN3, SYNCRIP, SYNE1, SYNE2, SYNGR2, SYNJ2, SYT13, SYT14, SYT17, SYT4, SYT7, SYTL2, TAB2, TAB3, TACC1, TAF15, TAF2, TAF3, TAMALIN, TANC1, TANC2, TAOK3, TARDBP, TATDN2, TAX1BP1, TBC1D16, TBC1D19, TBC1D2, TBC1D22A, TBC1D23, TBC1D32, TBC1D4, TBC1D7, TBC1D8, TBC1D9, TBCA, TBCD, TBCEL, TBK1, TBXAS1, TCEAL4, TCERG1, TCERG1L, TCF4, TEAD1, TEFM, TELO2, TENM3, TENM4, TENT4A, TERF2IP, TES, TEX2, TFPI, TFRC, TGFBI, TGFBR1, TGFBR3, TGM2, THBS1, THEMIS2, THOC1, THRB, TIGAR, TIMP2, TIMP3, TIPRL, TJP1, TLCD2, TLK1, TLK2, TLN1, TM4SF4, TM7SF3, TM9SF3, TMBIM1, TMED5, TMEM108, TMEM116, TMEM117, TMEM126B, TMEM131, TMEM132B, TMEM132D, TMEM163, TMEM178B, TMEM184B, TMEM196, TMEM232, TMEM236, TMEM33, TMEM63C, TMF1, TMOD3, TMTC1, TMTC2, TMX3, TNC, TNFAIP2, TNFAIP8, TNFRSF14, TNFRSF19, TNFRSF21, TNIK, TNIP2, TNKS, TNKS2, TNRC6A, TNS1, TOM1L1, TOP6BL, TOX, TP53BP2, TPCN2, TPD52, TPD52L2, TPM1, TPM4, TPR, TPT1, TRA2A, TRA2B, TRAF3IP2, TRANK1, TRAPPC8, TRAPPC9, TRIM25, TRIM44, TRIM9, TRIO, TRIOBP, TRIP12, TRMT11, TRPC4AP, TRPM2, TRPM3, TRPM4, TRPS1, TRRAP, TSBP1, TSC1, TSC2, TSC22D2, TSPAN12, TSPAN9, TSPYL2, TTC1, TTC14, TTC17, TTC3, TTC39A, TTC7B, TTC8, TTR, TTYH3, TUBA1A, TUBB6, TUBGCP2, TULP4, TUSC3, TUT4, TUT7, TXNL1, TXNRD1, TYMP, U2SURP, UBA1, UBA6, UBAP1, UBAP2, UBASH3B, UBC, UBE2B, UBE2D2, UBE2D3, UBE2E1, UBE2E2, UBE2G2, UBE2J2, UBE2O, UBE2R2, UBE2W, UBE3A, UBE3C, UBE4A, UBL3, UBL5, UBN1, UBN2, UBR1, UBR2, UBR4, UBR5, UCHL1, UGCG, UGGT1, UGGT2, UGP2, UNC13A, UNC13B, UNC5D, UNC79, UNC80, UNC93B1, UPF2, UPP1, UPRT, UQCC5, USE1, USF3, USH1C, USO1, USP11, USP13, USP16, USP22, USP3, USP32, USP36, USP37, USP4, USP48, USP53, USP54, USP6NL, USP8, USP9X, UTP14A, UTRN, VAT1L, VAV3, VCL, VEGFA, VEGFB, VGLL4, VHL, VIM, VLDLR, VMP1, VOPP1, VPS13A, VPS13B, VPS13C, VPS41, VPS50, VPS53, VTI1A, VWA8, VWC2L, VWDE, WASHC2C, WASL, WDFY1, WDPCP, WDR37, WDR6, WDR7, WDR75, WIPF1, WIPI1, WIPI2, WNK1, WNT2B, WNT4, WSB1, WSB2, WSCD2, WWC1, WWC2, WWOX, WWP1, WWP2, XPO4, XRCC5, XRRA1, XYLB, XYLT1, YAF2, YAP1, YIPF4, YJU2B, YME1L1, YPEL2, YTHDC2, YTHDF3, YWHAE, YWHAQ, YWHAZ, ZBTB20, ZBTB35, ZBTB38, ZBTB4, ZBTB43, ZBTB44, ZC3H13, ZC3H14, ZC3H18, ZC3H6, ZC3H7A, ZCWPW2, ZDBF2, ZDHHC7, ZEB1, ZEB2, ZER1, ZFAND3, ZFHX4, ZFYVE16, ZHX2, ZKSCAN1, ZKSCAN8, ZMIZ1, ZMYND8, ZNF100, ZNF106, ZNF141, ZNF155, ZNF207, ZNF248, ZNF274, ZNF277, ZNF292, ZNF33A, ZNF33B, ZNF350, ZNF385D, ZNF395, ZNF438, ZNF462, ZNF493, ZNF496, ZNF507, ZNF516, ZNF532, ZNF536, ZNF638, ZNF680, ZNF692, ZNF710, ZNF721, ZNF747, ZNF75D, ZNF76, ZNF780B, ZNF8, ZNF800, ZNF804A, ZNF814, ZNF862, ZNRF2, ZRANB3, ZSCAN20, ZSWIM5, ZSWIM6, ZW10, ZXDC, ZYG11B, ZZEF1

Column: 13073_2023_1179_MOESM2_ESM.xlsx-alpha_cells-Gene
Caption: the association of the different clusters generated from the scRNA-seq and snRNA-seq data (Fig. **2**)  Additional file 2: Data S1. Differentially expressed genes in the different human islet cell clusters from the scRNA-seq studies
Genes (831): A1CF, AAK1, ABCC8, ABHD15, ABLIM1, ABRACL, ACADVL, ACTG1, ACTN1, ADCY1, ADCYAP1, AFF4, AGT, AK2, AKAP12, ALDH1A1, ANAPC11, ANK2, ANXA11, ANXA4, ANXA5, ANXA6, ANXA7, APLP2, APOBEC2, APOH, APP, ARF1, ARFGEF3, ARG2, ARHGAP18, ARHGEF12, ARL6IP5, ARRDC4, ARX, ASCL2, ASPH, ASPHD1, ATF3, ATOX1, ATP1B1, ATP2A2, ATP2A3, ATP2B1, ATP2B4, ATP5F1B, ATP5F1D, ATP5F1E, ATP5IF1, ATP5MC1, ATP5ME, ATP5MF, ATP5MJ, ATP6AP1, ATP6AP2, ATP6V0E1, ATP9A, ATRAID, B2M, BACE1, BAX, BBLN, BCAM, BEX3, BHLHE41, BMP5, BRI3, BSCL2, BSG, BTF3, BTG1, BTG2, BTG3, BUD23, C12orf75, C1QL1, C1orf122, C1orf21, C2CD4A, C2CD4B, CACNA1A, CACNB2, CADM1, CALD1, CALM1, CALM3, CALR, CALY, CAMK2D, CAMK2G, CAMTA1, CAPZB, CASR, CASTOR2, CBR1, CBX6, CCDC107, CCDC186, CCDC85B, CCDC86, CCND1, CCNI, CD151, CD164, CD24, CD46, CD55, CD59, CD63, CD68, CD82, CD9, CD99, CD99L2, CDC42, CDC42EP3, CDH1, CDKN1C, CEBPB, CEBPD, CEP126, CFAP36, CFC1, CFL1, CHD2, CHGA, CHGB, CHID1, CHMP1B, CHST9, CIAO2B, CIB1, CIRBP, CIROZ, CKAP4, CLDN7, CLTA, CLU, CMTM6, CMTM8, CNPY2, CNTN1, COL27A1, COMMD6, COPA, COPE, COPRS, COPZ1, COTL1, COX17, COX6A1, COX6B1, COX6C, COX7A2, COX7B, COX8A, COXFA4, COXFA4L3, CPE, CPLX2, CPNE3, CPNE8, CPQ, CREB3L2, CRH, CRYBA2, CST3, CTSD, CTSZ, CYB5R3, CYBA, CYCS, CYP51A1, CYSTM1, DACH1, DDIT3, DDIT4, DEPP1, DHRS2, DHRS7, DLK1, DMAC1, DNPH1, DPM3, DPP4, DPP6, DSP, DUSP1, DUSP4, DYNLRB1, DYNLT3, EBPL, ECH1, EDIL3, EEF1A1, EEF1A2, EEF1B2, EEF1D, EEF2, EFHD2, EGFL7, EGR1, EI24, EIF3E, EIF3G, EIF3H, EIF3M, EIF4A2, EIF4EBP1, ELAPOR1, ELAVL4, ELF3, ELL2, EMC10, EMP3, ENO1, ENO2, ENPP2, EPCAM, ERG28, ERGIC3, ERICH5, ERO1B, ERP29, EZR, F10, FABP5, FADS1, FADS2, FAM162A, FAM3B, FAP, FAU, FBXW7, FDFT1, FDPS, FEV, FFAR4, FKBP11, FKBP1B, FKBP2, FKBP8, FLNB, FNBP1L, FNDC3A, FOS, FRRS1L, FSTL5, FTH1, FXYD2, FXYD3, FXYD5, FXYD6, G6PC2, GAD2, GADD45B, GADD45G, GC, GCG, GCH1, GCLM, GCNT1, GCSH, GDA, GGA2, GLB1, GLIS3, GLS, GNAI1, GNAS, GNB2, GNG4, GNG5, GPAA1, GPC6, GPSM1, GPX2, GPX3, GRAMD4, GRIA3, GSN, GSTO1, GTF2H5, GTF2I, H1-0, H1-10, H1-2, H2AC25, H2AJ, H3-3A, H4C3, HACD1, HADH, HDLBP, HES1, HHEX, HIGD1A, HIPK2, HLA-A, HLA-B, HLA-C, HLA-E, HMGB2, HMGB3, HMGCR, HMGCS1, HNRNPA1, HNRNPU, HOPX, HPS1, HS6ST3, HSBP1, HSD17B12, HSD17B14, HSPA1A, HSPB1, HTATIP2, IAPP, ID1, ID2, IDI1, IDS, IER2, IER3, IER3IP1, IFI27L1, IFI27L2, IFI30, IFIH1, IFITM2, IFITM3, IGBP1, IGFBP2, IGFBP5, IGFBP7, IL32, IMP3, INHBA, INS, INSIG1, IRF2BP2, IRF6, IRS2, IRX2, ISL1, ITGB1, ITM2B, ITPR1, IVNS1ABP, JUNB, KCNJ3, KCNJ6, KCNMA1, KCNMB2, KCTD12, KDELR2, KIF12, KLF6, KLHL41, KRT18, KRTCAP2, LAMP1, LAPTM4B, LBH, LDHA, LDHB, LDLR, LEPR, LGALS1, LGALS3, LIMA1, LIMCH1, LIMS1, LMAN1, LMCD1, LMNA, LOXL4, LPGAT1, LPP, LRATD1, LRP11, LRPAP1, LRRFIP1, LSM7, LY6H, MACC1, MACF1, MAFA, MAFB, MAGED1, MAN1A1, MAP1LC3A, MAP4K4, MAP7, MAPRE1, MBOAT2, MDK, MEIS2, MGST3, MIA2, MIDN, MIMS2, MIS18BP1, MOB1B, MPC2, MRC1, MSMO1, MT-ATP6, MT-CO3, MT-CYB, MT-ND1, MT-ND2, MT-ND3, MT-ND4, MT-ND4L, MT1E, MT1F, MT1X, MT2A, MTLN, MTMR7, MTPN, MUC13, MYDGF, MYH10, MYL12A, MYL6, MYO1B, MZT2A, MZT2B, NAA20, NACA, NAP1L1, NBDY, NBL1, NDRG1, NDUFA1, NDUFA13, NDUFA3, NDUFA7, NDUFB1, NDUFB11, NDUFB2, NDUFC1, NDUFS7, NDUFS8, NECTIN3, NEDD4L, NEDD9, NENF, NEUROD1, NICOL1, NKX6-1, NMB, NME4, NOP53, NOVA1, NPM1, NPNT, NPTN, NPTX2, NPW, NPY, NR4A1, NR4A2, NSA2, NTPCR, NUCB1, NUCB2, NUCKS1, NUDT4, NUPR1, OCIAD2, OCRL, ODF2L, OGFOD3, OLFM2, ORMDL2, OS9, OSBPL8, OST4, OTULINL, P4HA2, P4HTM, PABPC1, PAK3, PALLD, PAM, PAPPA2, PAPSS2, PARM1, PAX6, PCBD1, PCDH17, PCP4, PCSK1, PCSK2, PDE10A, PDE3B, PDIA3, PDK3, PDK4, PDLIM1, PDX1, PDXDC1, PDZK1, PEBP1, PEG10, PEMT, PEPD, PERP, PET100, PFDN5, PFKFB2, PGAP6, PGR, PHIP, PHPT1, PHTF2, PIGT, PKIB, PKM, PLCE1, PLD3, PLEKHA1, PLIN2, PLIN3, PLK2, PLOD3, PLP2, PNISR, POLD4, POLR1D, POLR2L, PON3, POPDC3, PPDPF, PPIA, PPIB, PPP1R1A, PPP1R3B, PPP2R2B, PPY, PRDX1, PRDX4, PRKACB, PRKAR1A, PRMT9, PROX1, PRSS23, PSIP1, PSMA7, PSMB3, PTK2, PTMA, PTP4A3, PTPRN, PTPRN2, PTPRT, QDPR, QPCT, RAB11A, RAB11FIP1, RAB25, RAB3B, RAB3C, RAB3GAP2, RABAC1, RACK1, RAP2B, RBM47, RBP1, RBP4, RBX1, RCN1, REEP3, RFX6, RGS16, RGS4, RHOA, RHOB, RHOC, RIN2, RNASE4, RNASEK, RNASET2, RNF130, ROMO1, RPL10, RPL11, RPL12, RPL13, RPL14, RPL15, RPL17, RPL18, RPL18A, RPL19, RPL21, RPL22, RPL23, RPL24, RPL26, RPL29, RPL3, RPL30, RPL31, RPL32, RPL34, RPL35A, RPL36A, RPL36AL, RPL37, RPL4, RPL5, RPL6, RPL7, RPL7A, RPLP1, RPS10, RPS12, RPS13, RPS14, RPS15A, RPS16, RPS18, RPS20, RPS23, RPS24, RPS25, RPS27, RPS27A, RPS28, RPS3, RPS3A, RPS4X, RPS4Y1, RPS6, RPS6KA3, RPS7, RPS9, RRBP1, RSL24D1, S100A11, S100A6, SAMD11, SAT1, SAT2, SCAMP1, SCARB2, SCD, SCD5, SCG2, SCG5, SCGN, SCP2, SDC2, SDF2L1, SDF4, SEC11C, SEC14L1, SELENOH, SELENOW, SEM1, SEPTIN6, SERF2, SERPINA1, SERPINE2, SERPINI1, SESN3, SEZ6L2, SF3B2, SH3KBP1, SH3RF1, SHISAL2B, SIL1, SLC22A17, SLC25A1, SLC25A6, SLC29A4, SLC30A8, SLC35F3, SLC36A4, SLC38A10, SLC38A4, SLC6A6, SLC7A14, SLC7A2, SLC7A8, SMARCA1, SMARCA2, SMCO4, SMIM22, SMIM24, SMOC1, SNRPB, SNRPG, SNRPN, SNU13, SOCS1, SOD2, SON, SORL1, SOX4, SPATS2L, SPC25, SPCS1, SPCS2, SPINK1, SPINT2, SPOCK3, SPP1, SPTSSB, SQLE, SQSTM1, SRRM2, SRSF5, SSR1, SSR2, SSR4, SST, SSTR2, SSX2IP, STAT3, STC2, STMN2, STX16, STXBP6, SUMF2, SURF4, SYDE2, SYNE2, SYNGR4, SYT13, SYT4, SYT5, TAGLN3, TBL1X, TECR, TENT5A, TENT5C, TGM2, TIMM17B, TIMP1, TIMP2, TJP2, TLCD4, TM4SF4, TMA7, TMBIM4, TMBIM6, TMED10, TMED3, TMED4, TMED5, TMED6, TMED8, TMEM141, TMEM147, TMEM164, TMEM176A, TMEM176B, TMEM178B, TMEM236, TMEM258, TMEM260, TMEM37, TMEM45B, TMEM54, TMEM59, TMEM9, TMSB10, TMSB4X, TMX4, TNFSF10, TOMM20, TOMM7, TOX3, TP53I13, TPD52, TPM1, TPM4, TPT1, TRMT112, TSPAN1, TSPAN13, TSPAN2, TSPAN7, TSPYL2, TTR, TUBA1A, TUBA1B, TUBA4A, TUBB2A, TUBB2B, TUSC3, TXNDC11, TXNIP, TXNRD1, UBE2K, UBL5, UBXN1, UCHL1, UPP1, UQCC2, UQCR10, UQCR11, UQCRQ, USH1C, UXT, VGF, VIL1, VKORC1, VMP1, VPS28, WFS1, WLS, WSB1, XBP1, YIF1A, YIPF2, YPEL5, ZBED11, ZDHHC14, ZFP36, ZFP36L1, ZKSCAN1, ZNF32, ZNF331, ZNRF1, ZRANB2
